Paper: PMC13802795
Source: Rummagene, which extracts columns of genes from supplementary tables. Genes are given as human symbols even where the study used another organism, and not in the table's order.

Column: v1.xml-Table_1-Gene
Genes (6): RPS6 BAX GAPDH PTEN BCL2 ADAMTS1
